Gene lists read by software from the paper's tables and supplementary files (Rummagene). Names were converted to human gene symbols, whatever the organism studied; row order is not kept.

Genes (5): ACSF2 GBE1 GPHN LGALSL YY1
Column: Table_6.XLSX-pofile21_lncRNAs-Unnamed_10
Caption: had an upregulated pattern and contained 39 lncRNAs and 362 mRNAs (Figure 3A and **Supplementary Table 6**)  The transcripts in profile 21. (XLSX)  Click here for additional data file

Genes (270): ABHD5 ACTA1 ACYP2 ADIPOR2 ADPRH ADRM1 ADSS1 AGL AGO3 AK1 AK3 ALDH4A1 ALKBH5 ALPK3 AMFR ANKRD1 ANTKMT AQP3 ARFGAP2 ARIH2 ARL15 ASB2 ASIC1 ATG14 ATG16L1 ATG2B ATP1B4 ATP5F1B ATP5F1C B2M BACH2 BAG3 BCAS3 BCL2L13 BPGM BSDC1 BTBD2 C1QC C1S C7 CAND2 CAPN3 CASQ2 CCNG1 CD74 CDH13 CDKN1A CETP CFD CHD4 CNEP1R1 COPS7A COQ9 CORO6 CRY1 CRYL1 CTSB CTSS CUEDC2 CYSTM1 DCAF6 DES DGAT2 DNAJA1 DNASE1L3 DPH5 DUSP29 DUSP3 ECPAS EPN2 EPS15L1 EVL FAM13A FBP2 FGF13 FGL2 FHIP2A FHL2 FLII FOXG1 FRYL FUNDC2 GANC GAPDH GDA GGA1 GGPS1 GIT1 GLRX GNA13 GORASP2 GPI GSK3B GSN HADH HBEGF HBP1 HECA HERPUD1 HERPUD2 HIF1AN HIPK2 HLA-DMA HNRNPH1 HSP90AA1 HSPB8 IDE IL2RB ILRUN IRF1 IRF2 IRF7 ITFG1 JMJD6 JPH1 KBTBD2 KCNQ1 KCTD20 KGD4 KL KLHL22 KLHL28 KLHL29 LCOR LGALSL LITAF LONRF3 LRRC28 LSP1 MACROH2A1 MAP3K20 MAPRE3 MARCHF6 MARF1 MBNL1 MEMO1 MFGE8 MIB2 MMD2 MOXD1 MRPL18 MSH6 MSS51 MTMR1 MYL1 MYLK4 MYOCD MYOZ1 NAMPT NAPEPLD NCEH1 NFATC1 NFE2L1 NOCT NPEPL1 NRDC NRGN NT5DC2 NTMT2 OSBP2 P4HA1 PARK7 PBX1 PDE4B PDE4D PEMT PEX5 PFKFB3 PGAM1 PGM1 PGM2L1 PGP PHKA1 PHKG1 PHYH PI4KA PKM PLAA PLXNB2 POLL POPDC1 PPA2 PPM1A PPM1E PPM1J PPP1R13B PPP1R27 PPP3CA PRDM4 PRDX6 PREP PRKAA2 PRKAB2 PRKCA PRKCQ PSMD4 PSMD7 PSME4 PTP4A2 RASAL2 RGN RGS5 RHOC RHOQ RMC1 RPL34 RPL3L RPS27L RRM2B RXRA SAP30L SAR1B SCYL3 SDHB SELENOO SENP5 SESN1 SGCD SH3BP5 SIK2 SLC25A38 SLC25A39 SLC2A12 SLC37A4 SLC39A1 SLCO5A1 SMTNL2 SNRPA1 SNX10 SNX13 SNX27 SORT1 SOS1 SPAG9 SPRTN SQSTM1 SRSF7 ST3GAL6 SYNGR1 SYNM SZRD1 TAPBP TAPBPL TBC1D8B TFEB TIAL1 TMEM164 TMEM245 TMEM255A TMEM259 TMEM59 TNFRSF11B TNFRSF21 TNNI2 TPT1 UBAC1 UBE2A UBXN2A USP24 USP25 UTRN VWF WBP1L WIPI1 WWP1 XPO1 YIPF1 ZBTB21 ZFYVE1 ZZEF1
Column: Table_6.XLSX-profile21_mRNAs-Unnamed_10
Caption: had an upregulated pattern and contained 39 lncRNAs and 362 mRNAs (Figure 3A and **Supplementary Table 6**)  The transcripts in profile 21. (XLSX)  Click here for additional data file

Paper: PMC8141850 (part 4 of 4)
